Paper: PMC5821941
Gene lists read by software from the paper's tables and supplementary files (Rummagene). Names were converted to human gene symbols, whatever the organism studied; row order is not kept.

Column: bsr-38-bsr20171160.nxml--Name
Genes (6): ALCAM, DLG5, FRMD4B, MIPOL1, OCA2, ZFHX3
